Paper: PMC13749333
Gene lists read by software from the paper's tables and supplementary files (Rummagene). Names were converted to human gene symbols, whatever the organism studied; row order is not kept.

Column: RA-OLF-D6RA08288B-s002.pdf-0-Unnamed_2; RA-016-D6RA08288B-s002.pdf-0-Unnamed_2
Genes (8): LRP1, BSG, LEPR, SLC2A1, LDLR, SLC3A2, TFRC, LRP2

Column: RA-OLF-D6RA08288B-s002.pdf-0-Unnamed_3; RA-016-D6RA08288B-s002.pdf-0-Unnamed_3
Genes (9): TFRC, BSG, FCGRT, LDLR, LEPR, LRP1, SLC3A2, LRP2, SLC2A1

Column: RA-OLF-D6RA08288B-s002.pdf-2-Unnamed_1; RA-OLF-D6RA08288B-s002.pdf-2-Unnamed_2; RA-016-D6RA08288B-s002.pdf-2-Unnamed_1; RA-016-D6RA08288B-s002.pdf-2-Unnamed_2
Genes (12): FCGRT, LRP8, LRP1, IGF1R, SLC2A1, TFRC, IGF2R, LDLR, BSG, LEPR, SLC3A2, INSR
